Paper: PMC11101257
Gene lists read by software from the paper's tables and supplementary files (Rummagene). Names were converted to human gene symbols, whatever the organism studied; row order is not kept.

Column: ACP2024-5523283.nxml-Table_2-Target
Genes (16): ACKR3, ATG5, CXCR4, EGFR, HMGB1, HMGB3, IGF2BP1, IL11, PDK4, PIM1, SCD, SIRT1, STAT3, TIMP2, VEGFA, WTAP
